Paper: PMC8946089
Gene lists read by software from the paper's tables and supplementary files (Rummagene). Names were converted to human gene symbols, whatever the organism studied; row order is not kept.

Column: cancers-14-01486.nxml--PDX_Models
Caption: histopathological analysis between the primary patients’ tumors and their corresponding xenografts are shown in **Table 2**  Histopathologic and genomic comparison between patients’ tumors and the corresponding xenograftsTypePCD3CD6CD7CD8CD12CD17CD25CD36CD39CD41CD44CD45
Genes (9): CD36, CD44, CD6, CD7, CD8A, ENTPD1, ITGA2B, OCA2, PTPRC
